Paper: PMC7835376 (part 3 of 6)
Gene lists read by software from the paper's tables and supplementary files (Rummagene). Names were converted to human gene symbols, whatever the organism studied; row order is not kept.

Column: 41467_2020_20765_MOESM6_ESM.xlsx-C_open_4hr_K4me1_2_only-Ontology
Caption: species using comparisons of RELA ChIP-seq and ATAC-seq data from mouse and cow (Fig. **3**)  Supplementary Data 3
Genes (929): NRBF2, CACTIN, CHST7, NAB2, RBP5, FAAH2, SLC25A15, EGFL7, SNX19, FNBP1L, SPATA21, LSM4, PTPRK, ELL2, TNFRSF8, SVIP, PLA2G2A, AMBP, SLC35G6, PTCD2, GPBP1, YWHAH, OTUB1, RRM2, TMEM229A, PLVAP, IL33, ABHD14A, MSN, PASK, RGS4, HAAO, ANK2, GPR156, SETD4, UBQLN4, NEUROD2, CTIF, ABLIM3, HADHA, CLEC11A, RHAG, BCL2L13, NCOR2, CA6, KLF7, ZNF236, STAT5A, P2RY2, SCN4A, ATP5PF, AFF4, NUAK1, SPNS3, GRK5, TUBG2, WNT7B, KLF5, ECRG4, ZNRF1, CRIP2, IRF8, BID, JMJD1C, LGALS9, MYO1E, DUSP4, ARSI, GCC2, HORMAD2, LDLRAD3, TMCC2, MAST4, RGS5, ST8SIA2, FYN, FEM1B, SELL, DIPK1B, ZFPM1, ACACB, LHX1, FOXF1, TM4SF18, SELP, SLC26A9, ICOS, TMEM255B, SLC25A13, XYLT2, STMN2, TEKT3, KIRREL1, STARD3, IGF2, USP24, SSR2, SNX11, LTA4H, MYLK2, CAMK2N1, TNFSF15, RAPH1, CSTF2T, USP36, GPER1, TMEM268, ABHD14A-ACY1, TRIM29, HJV, EMC1, GOLPH3, COQ8A, TMEM163, ITPR1, CSPG4, CDC7, SNCAIP, TNN, GNA15, FAM53B, PPM1E, PCDHGC5, RFX2, PATE4, NCK2, DHRS12, PAX8, SLC6A19, NDUFAF3, KCNF1, EPB41L3, PPARA, RAI1, FOXN4, NTMT1, TTF2, SRBD1, MTPAP, ZNF618, ITPK1, PBRM1, PDP2, TNFRSF11B, NCOA1, TCAP, SPAG4, RCOR2, TRIB2, MTBP, CDK12, MDGA1, HIP1, ITGA11, MARK2, TMEM175, TRIT1, ADSS1, MED9, HIF1A, CAPG, IL1B, BCAS1, TNRC6C, MRPL27, USP7, CYYR1, PDIA6, HERC1, ZFYVE28, TCOF1, TM4SF1, NBPF1, ARHGAP45, ZC3H18, APP, COL7A1, PRKCH, IGIP, GSE1, SLIT2, DYSF, TSPAN3, CTDSPL, PATZ1, ZXDB, RAB31, BCKDHB, B3GNT3, SCN8A, EDRF1, PSD2, RIT1, SNX5, TOX2, ITGA6, NGB, CORO7-PAM16, ERBIN, CDK5RAP3, FCGR2A, SNTB1, IMP3, DGKQ, GCDH, ZNF365, NRN1, TLR2, APPL2, CACNG2, NSMF, NTF3, TOPORS, SHANK3, ANGPTL2, ZFAND3, IL6ST, PLEKHA6, SPTB, MYBPHL, FUT8, APLF, SMIM2, ZNF157, GRAMD4, NID1, ROPN1L, VPS37B, NME7, SNAI1, SMAD6, LIPN, CHRM4, DUSP10, RDH8, POLR2E, NSL1, SLC12A7, UFSP1, NUFIP1, IL1A, ZNF366, SKAP1, MEGF6, SYTL2, SELENON, TTC32, NFKB2, CTBP2, ATP2B4, PLA2G5, LYZL2, PUM3, NUAK2, SNX2, SIX2, FGF10, PHOX2B, HIVEP3, AQP3, CD37, RNF113B, MIB2, AKNA, RHOBTB2, TSPAN9, FARS2, MAP3K1, PPP1R12A, CCDC70, BCL3, SLC45A3, GBX1, THEMIS, KCNE4, SP100, KIAA1217, ECT2L, PAM16, MTIF3, PROKR1, MRPL34, TMEFF2, COPRS, COL5A1, ATP5PO, NANOS3, CXCL3, FAIM, RAB35, HPCAL1, GGTLC1, PAMR1, CD1D, NECTIN4, GRB10, MAX, AKR7A3, CENPO, UCK1, ARRDC3, PSD4, LNX2, FZD8, IL7, EIF3G, CDC37L1, CAPRIN1, RIN3, DHRS7B, RAPGEF6, DLGAP1, AGPAT2, ELK4, ZDHHC20, BATF3, AXIN2, GNL3, YIPF2, REP15, PDS5A, B3GNT8, MAST3, ELK3, GPR37, VASN, CD28, CRISP2, REPS1, ABCB5, ENDOD1, RNF38, IGFBP3, ZNF438, NAT10, C1RL, UBE2K, CYP2W1, ITSN1, AQP7, DUSP8, SBNO2, PITPNC1, SERPINE3, CRYAA, DAB2IP, COPZ2, CD38, USO1, SP6, CREBL2, FBXW7, AGAP3, RAPGEF1, LIMS1, TEAD2, AP3B1, WIZ, ARHGAP21, NLRC5, CPLANE2, GRIN3B, GCM1, RNF114, PLPP1, PARVG, PLPP6, ACSL3, ICAM2, PARVB, KCNJ12, ARL4C, LEFTY1, RAB22A, SLC24A4, SH3PXD2A, GLO1, TMEM17, CHD3, MON2, RHOV, TYRP1, COP1, N4BP1, RNASEH2B, KLF14, CBR4, MEDAG, NUMBL, FAM241A, TMEM131L, SLC9A7, SPEN, PPM1H, THAP10, GNE, IMPDH2, PSME3IP1, EDN2, TAPBPL, FNIP1, SMAD7, NTM, WASF2, PAFAH2, PPEF2, PM20D1, ITGAL, IL10RB, DYNLT1, TMPO, SQOR, GET4, DGCR6L, PPFIBP1, MKLN1, CYP46A1, TBXAS1, UBL3, OXR1, IL15RA, COBL, MAT2A, AFAP1L1, PPM1D, DAPK2, LHPP, RAD9A, PLCB1, STAT3, MTMR4, GMPR, MAGI1, LY6G6D, FNIP2, SLC4A8, PRR5L, CACNA1C, PLXNB2, CACNA1E, EIF5, B3GALT1, PIEZO1, ZFPM2, SPRED2, ACTR2, DLX2, TOR3A, UPK2, PCSK5, PRDX3, ZNF516, IL23A, DHX15, SIK1, MXD4, ZNF230, DIAPH1, HDAC4, TWIST2, AOAH, GBF1, CTAGE1, ZBTB14, PREX1, SLC5A3, PRKG1, ZNF706, S1PR4, A4GALT, SARAF, JPH2, TFAP4, C3, PBX1, TCF7, LTBP4, SLC2A7, VWA5B1, ADO, ABL2, SOD3, RBBP6, STMN1, PSTPIP1, FJX1, AUNIP, FCHSD2, ZNF768, SORBS1, ELMO1, SLC26A7, LENG1, RUNX1T1, JCAD, KSR1, GPC1, OIT3, TNR, ANO8, RFK, TMEM164, SRGAP3, DRG1, HYLS1, ACTA2, C17orf78, MBL2, CPNE1, ENTREP2, LEAP2, TMEM170B, AATF, PALLD, NLN, CACNG3, OTOS, P2RY11, AIFM3, BST2, ARRDC1, GNAT1, KLHL8, TRIM37, NR1D2, PDLIM1, FZD6, FA2H, SHANK1, THUMPD3, PRPSAP1, SPTSSB, EHMT1, BOK, FKBP4, JUND, TVP23C, CCL5, OSBPL1A, XKR8, POM121C, MLKL, GNPTAB, MTSS2, LHX5, GSK3B, CLPB, MCU, POMT1, ROCK2, NOL11, BRME1, TNIP2, ARHGEF16, RPN1, INS, ORM2, RAB7A, TGIF1, RXRA, NXN, CENPU, PSORS1C2, HOXB5, ANO2, GPRC5A, STX16, DAP, OLFML2A, TTLL11, CXCL5, BCL9L, CALU, FAM170A, NDUFA13, CNOT4, PAWR, MYO18A, PDE2A, SNX16, SKP1, SCARB1, EFNB1, VSIG4, RAB10, CCDC167, KCNQ1, PTRH1, LDHAL6B, HLX, PHF8, STK24, PPP3CB, EXOSC5, GLI1, ACER3, ARRDC2, MRM1, TNFRSF1B, PPP1R7, POMC, SH3BP4, COMMD7, MDK, EDNRA, SORL1, SYT11, BMP8B, PLCB2, GPR146, ENOX1, CDSN, RNF157, TMEM119, COL24A1, KCNV2, ZDHHC18, CTHRC1, TMEM259, ATP1B1, FKBP1A, CYB5D1, NEURL1, MAPKAP1, FXYD3, CCNK, MATN2, TCF7L1, PCSK1, IL34, PIK3CB, TGFBR3, ZHX2, SESN3, TGOLN2, PLEKHG3, KLF13, ZNF608, LIMCH1, CDC42BPA, KCNE2, MOB2, KATNAL1, BTLA, SUPT3H, HAGHL, CLCF1, FKBP5, SESN1, DUS1L, CLPSL2, ODC1, USP54, PDE8A, SLC34A1, POU2F3, TNS2, ZBTB40, RND3, SERPINH1, DNMT3A, SYTL3, GPX4, PLEKHH3, SH3RF3, NOTCH1, DYNC1I1, KLF1, RAD51B, SNAPC3, SRRT, USP11, PTPN1, FOXD2, PRMT8, HUWE1, LDAF1, RAB11FIP4, PILRA, ZNF217, KIAA0513, PLCB4, TMPRSS9, FREM1, SULF2, MGAT4A, MTA1, IFI30, NNT, SYNDIG1, TBXA2R, CARM1, AFF1, DDX1, ITGA9, TJP1, ATXN1, KLF12, GNAI2, CP, MPDZ, ADTRP, POU4F2, EYA3, SLCO3A1, ACSL4, RBM19, CEP57L1, PJA1, METTL15, RPL30, ARHGAP35, BHLHE40, B3GNT2, INF2, CENPW, CITED2, BTBD9, MYZAP, STK39, ZNHIT6, ADGRV1, TSGA10, GRM7, AKAP13, ABCC6, GPR32, GLOD4, PLCL1, PIGV, HSF5, CHIC2, MR1, TRPM1, SMAD3, NPAS1, YDJC, CUL1, CLIC5, SLC66A2, MRPL57, SPNS2, ZMIZ2, LNX1, NID2, WNT4, CD7, IL7R, RBM43, SCN2B, DNAH3, EPOR, HOXB4, LIPK, SH3BP2, GAPVD1, GATB, CSDC2, YWHAZ, SLC38A9, TNFRSF10B, SWSAP1, TSKU, UNC119, RBM48, ELOVL5, RGS14, VAMP1, APCDD1L, IFNAR1, LMX1A, MYPOP, GNG7, STXBP1, STOM, SELPLG, TBL1XR1, OPTC, TNFAIP2, BCAR3, LDHD, STK25, CCDC88C, ZG16B, BST1, RNF11, SCLY, METTL2B, IL40, ASB13, HPN, MYL5, PLXNA1, EIF3D, MIER3, EXT1, CD200, APMAP, ITPR2, ZSCAN5C, CAB39, TRIM45, CTU2, ZFP36L2, GSTZ1, FLRT1, PRRT4, MAP6, GLIS2, CDK6, ASPSCR1, DENND6B, CCDC85C, GATA6, CXXC5, ACSS1, BLID, COX19, PPIA, AHDC1, JAML, CCDC78, MTMR3, UBR5, DNAJC15, PARD3B, RHOQ, ZBTB17, ZNF638, ACR, PTPRCAP, FCHO1, SERP2, MGAT5, CAVIN2, DEPDC5, CELSR1, ASXL1, BCAS3, STAT6, UCKL1, PDE6G, NECAP2, FOXN1, DRAM1, PIK3CG, PARP12, KCNG2, CDKN1C, ZMIZ1, LRMDA, GADD45B, RUNX1, CEBPB, ARFGAP3, CEACAM16, PICALM, LYRM1, CDH16, POLR2M, NT5M, ALOX5AP, OTOL1, SSPN, AMMECR1, IMPDH1, TBCA, ITGB8, HECTD2, PYCR2, GPR19, MAT2B, RANBP6, CYB5R3, DNAJC14, CYSTM1, TXNDC2, MED30, SLC16A5, JDP2, NSFL1C, ODF1, CPO, RFC3, GAS6, MYCN, GPR68, CHGA, TIMM13, ENTPD8, RAPGEF2, PTGDR, NTSR1, TRMT11, GOLT1A, SREBF1, CEP112, STRA8, PITX2, SORT1, SDHC, LPIN1, LARP7, ANGPTL6, NAMPT, ADAP1, PCGF5, MRGBP, LYST, ACSL1, PPIF, TRAF3IP2, ERFE, TSC22D1, GARNL3, ZFP36L1, ASB6, DERL1, TTC39A, PDZD2, THRB, SLC49A3, RPL35, OGFOD2, THSD4, ABCC1, CBX2, CD180, NIPSNAP1

Column: 41467_2020_20765_MOESM6_ESM.xlsx-C_open_4hr_poised-Ontology
Caption: species using comparisons of RELA ChIP-seq and ATAC-seq data from mouse and cow (Fig. **3**)  Supplementary Data 3
Genes (395): POU3F3, NPIPB11, IKBKE, ATP9A, CD7, CHRNB1, RHBG, SLC35G6, CYP1B1, NPIPB5, COMMD7, TMEM161B, CEBPB, FBXO31, TTC32, SCRT1, ASIC1, CREG2, KCNH5, CD58, FZD9, FAHD2B, UBTF, CBX8, NDUFA8, NOL10, EGR3, WNT11, BNIP2, ARID5A, H1-0, TALDO1, ZNF395, GRAP2, GAS1, OSBPL5, SMIM23, MAP6, CXCL16, TMEM92, UBE2Q2, AKAP1, HOXB9, ZNF469, GNG4, HOXB13, FOXD1, GALNT9, PDGFRB, RBM33, SOCS2, SLC37A3, TBX15, TRIM29, KLK10, TASP1, NECTIN1, SKIDA1, OSR2, PSAP, ADARB2, HR, CORO2B, KDM7A, VENTX, DDX52, APOC3, SREBF1, MYL10, TBX2, IGFL3, SNRPD2, TRIB1, DLX1, SALL4, ODC1, DYNC1LI2, OLFM2, VSIR, PRCD, SHH, ISM1, PDGFA, NKX2-4, MARCKSL1, FOXF1, FNDC3A, OLFML2B, SRCIN1, SEMA7A, ANKRD33, NEBL, ST6GALNAC2, TMEM160, NFIC, IFT22, BAZ1B, ITGA9, LHB, GIP, PSD2, SCN8A, ATP6V1F, KATNAL1, ARSI, TYMP, TNRC6C, SIRPA, HOXB8, EDN2, SLC30A4, TUT7, SPNS2, HS3ST6, CCDC180, NCAPH, SSTR2, RAB40B, EBF4, MUC8, ALDH1B1, SDC1, CTDSPL, FSCN2, KCNG1, CMTM4, NPTX1, AXIN2, GPR132, FGFR3, ASXL1, PNPLA7, PXDC1, RPS6KA2, FGF18, JAG2, SEMA4G, CSF1R, PIM3, PXYLP1, SERPINH1, HOXD1, IDI1, CIB4, GRB7, S1PR2, FGF5, ICOSLG, ARHGEF40, EGLN3, PIK3R1, SEMA4C, SOCS7, TNRC6B, SNX32, DRD4, CHST15, TMEM174, TTLL6, FCHO1, VSX1, PELI1, VGF, MYCN, NKD2, MAFA, SLC39A10, PCSK5, PARP11, FOXO6, CYSLTR2, TTLL8, ADGRL1, APH1B, NR5A1, TDRD7, DENND1A, BHLHE23, FOXL1, CXXC5, CD82, PIAS1, TNFAIP2, P2RX2, CCND2, MPC1, CA12, SNF8, SNRPE, DOCK9, MLLT6, TSPAN18, ZMYND15, FAAP100, SATB2, RABAC1, KCNQ1, ADAM8, MSX1, TACC3, DAZL, LRATD2, COXFA4L3, HIC1, ZBTB42, TFAP2A, COG1, SLC22A23, BHLHA9, SEMA6B, RNF149, BIRC7, ABR, FLYWCH1, PDE4A, PITX2, TPSG1, SLC4A1, RHPN1, WARS2, KCND1, PRDM8, LGALSL, SLC25A28, BANP, IRF5, ACSS1, RAI1, SLC7A1, MTHFSD, TEK, COLGALT2, SOX13, LAPTM4A, CYP11A1, HSPA12B, DLGAP4, SECTM1, EPS8L2, CBX4, TMEM51, RASSF5, PIP5K1C, LAT, TMEM131, FOXG1, ZNF423, PNOC, AIPL1, CNEP1R1, IMP3, ACTN4, CDNF, SIRPG, MEX3B, VAMP3, MYDGF, DEAF1, LHX2, KIFC1, CDKN1C, CELF5, ARHGAP23, FRMD6, CEP170B, GAL, SLC15A1, B3GNT3, CACNA1H, AFAP1L2, RFTN1, PRICKLE2, RGS9, SYT15, ADAMTSL2, CAMTA1, MN1, CDH23, IGF2, EN2, TJP3, ARHGEF1, ADAMTS9, TSTD2, NFATC2, ZNF688, APOBEC4, HOXD4, SNX22, CPT1A, USP32, CLIC5, EIF2D, PAX2, NKX2-2, CATSPERZ, RNFT1, CLVS1, EQTN, VWA2, MRPL21, ADM2, FOXB1, MSRB1, NTN3, TMOD1, SLC8A3, CA4, ERBB4, TEAD1, IGFL4, CAPN12, NKX2-3, UVRAG, TMEM278, EPB41L1, NKX6-2, NSMF, ITGA11, RFK, MIMS1, EIF5, SUPT3H, CUEDC2, CSPG4, TPPP3, IKZF3, DUOX1, OLFML2A, ATL2, OSR1, SLC30A5, DDN, SHB, CACNA1G, ARFGEF3, CYP26B1, STK3, ADAR, FAM163B, CCNO, SKOR1, NPAS1, PTPN20, SHF, GIPR, SCO2, CRYBA4, XYLT2, DAXX, SMOC1, CCL17, EFHD2, CNGA3, TMX1, TBX18, DNAH7, MIOX, PIPOX, OVCA2, TEAD3, CHD7, CX3CL1, ZNF516, ALPL, DLX2, SCPEP1, HS3ST2, WNT1, KREMEN2, GRIN2C, CRADD, KCNN3, UBL3, SLC16A6, LDLRAD4, PRRX1, WDR45B, OVOL1, HNF1B, SPTSSA, BRD9, ZNF683, PTPN1, CARS1, BMAL1, FRMD4A, PIN1, UBXN11, MEF2C, NOS1AP, RAP1GAP, EPHB1, WSCD1, TTLL11

Column: 41467_2020_20765_MOESM6_ESM.xlsx-C_open_4hr_repressed-Ontology
Caption: species using comparisons of RELA ChIP-seq and ATAC-seq data from mouse and cow (Fig. **3**)  Supplementary Data 3
Genes (423): IFT54, RDH16, TMEM167A, RTN1, CDC5L, LHFPL6, PAK4, ZDHHC19, CCDC3, COL12A1, CDK18, VDAC1, FOXL1, SPATA13, RNF19A, RAB7A, FOXE1, SIPA1L1, PRSS27, GLIS1, MATN4, NAALADL1, BAMBI, ADGRF1, COL13A1, CD80, AGAP1, KCNQ4, ARNT2, TEKT3, SGPP1, SLC35A4, GALNT16, DISP3, XCL2, HPCAL4, DNMT1, ZNF322, DHX15, EIF4E3, PDE8A, CD70, SPINK7, IRF5, VEGFA, SLC49A4, SLC37A3, DUSP22, RAB3A, PDE4A, SLC9A4, ABHD17C, C3, SLIT1, RUNX2, HINT1, MYBPC2, ARID5A, ATP6V1F, ST8SIA1, CMTM2, SDC4, IL1B, MFN2, KCTD5, BICDL1, PDE4C, CTLA4, BFSP2, C1GALT1, DHCR24, RAB5C, UBE3C, PTGDS, DAPK2, LTK, KCNC3, LRP1, LNX1, ELF3, LCN12, SINHCAF, CAPN7, DMRTB1, PLXNA4, PEF1, FGFBP2, TMEM92, TAGAP, CAMK1D, MPZL1, SPATA32, YIPF5, CLEC4E, ING2, GSX1, DIAPH3, WARS1, IL17RB, SOD3, SPATS2L, HSD17B6, SARAF, ARHGAP23, RBSN, TNFRSF8, SPARCL1, NR6A1, NR5A2, RMDN2, MOGAT2, ACBD5, CRIM1, HSD17B4, CHSY3, CRHR1, SOCS3, RAB35, KCNJ15, APOL6, HFM1, PTPN3, MTAP, CRISPLD2, ERH, ATXN10, ABTB2, SNN, CREB3L1, SEC14L1, IL17A, TNFAIP8, NAT10, FAM151A, NBPF1, H2BC11, COPS8, THAP5, TMCC2, PPP1R37, KCNH4, AMOTL2, FAM174B, WSCD1, LEMD1, RPIA, FMNL1, CHST3, ACKR3, CRISPLD1, SCRT2, MYOF, LRRC47, LEP, PPFIBP2, MATK, NR5A1, POLR2M, DDX31, PHB1, UTP6, CCZ1B, MCHR2, SPATA19, COL11A2, CYB5R2, HNF4G, TSLIG3B, ANGPTL2, TFF2, IL37, FBXO2, APLNR, TNFAIP2, NCAPH, ANKRD46, TINAGL1, NLRP1, SMAD4, SYT13, TMEM229B, POU5F1B, AGPAT2, NMNAT2, PCBD1, TCF7, ECI2, PARP1, ACMSD, ADAM33, WRN, NGFR, MYC, CBX4, ZNF281, KCNQ2, SDR9C7, PLEK2, CDYL, ZNF696, EEF1A2, TFRC, TSPAN33, MEX3C, EIF5, CHIC2, VEGFC, PAX8, PLEKHM1, GARNL3, SLCO2B1, AMBP, ORM1, CDKN1C, CLMP, TYW5, CROCC, TSPAN11, RGS10, RAX2, CHCHD3, SPATA31F1, NKPD1, HDC, KCNF1, MRPS18A, MID1IP1, CSF1, NOVA2, PHF21A, SLC9A2, LASP1, GPHN, STUM, HOXD1, TVP23C, HLA-DQB1, WDR48, COL27A1, FEZ1, CCL21, IGSF9B, CDC7, TBX19, IFI27L2, ADA, SUZ12, GRAMD1B, LRRC4, TBC1D16, ERG, KEAP1, AK8, BAIAP3, ARHGEF28, NEURL1B, EMC10, TNRC6C, DYSF, LHX2, OSTC, TRIM63, RRAD, SH3PXD2B, UNC5A, NRF1, SEMA5B, CD28, SRXN1, CMTM3, TFF3, JKAMP, PTTG1IP, CBFA2T3, LYZL1, LCOR, NCKAP5, TNFRSF21, TRAPPC11, BCOR, DGAT2, AKAP13, NEO1, SPINK13, PHF12, CCT6B, MTX2, TMEM163, PI3, HCN4, DDX11, TRMO, ALDH1A2, CALML5, MKLN1, MTCL1, CDV3, MYH14, PABPN1L, PPP4R4, HERC1, PLXDC1, SLC35B3, CHDH, CYP26B1, FOXP1, NHLRC3, IFNE, PER2, CD14, DIPK1B, CHRNA4, DUSP4, ALOX5AP, TMEM132E, TNFSF14, TNPO3, LAMC2, ETNPPL, PTPN1, ADPRH, MGAT5B, ABLIM2, ITGB2, PTCHD3, KCNJ2, S1PR2, SAC3D1, NUAK2, GPR37L1, NXPH4, SPOCK2, CHST1, DOC2B, GLI4, MACROH2A2, COL16A1, C1QTNF9, ACP7, SRCIN1, KIF12, LRMDA, DENND1A, EEF1E1, IL17F, IGF2, ZNF469, SLC66A3, PARS2, CCN5, SPCS3, FGD2, LRRC55, ENC1, KLF14, EPHX3, CEBPB, ALPL, GALNT2, AFAP1, TMEM235, SCN11A, LITAF, PTP4A3, SIGLEC1, KDM7A, SOST, UBASH3A, NDUFV2, OR2AT4, COL1A1, LYPD1, ABCA13, CMAS, RCSD1, APOL5, URB2, SEZ6, POLR1D, DNAJB6, UVRAG, UNC5B, RPN1, ZDHHC7, RASGRP1, SH3BP4, SERINC2, UBE2H, POU2F3, KCNQ1, FBXO31, CHD2, PCNX1, MEOX1, ACOT11, CYP26A1, RAP1GAP, LIF, TLCD5, RPL35, EZR, CYP1B1, WNT7B, BANP, EPB41L4B, NUDT9, ITPKA, FUT8, GRK5, PROM1, SLC27A2, PPP2R5E, TMEM63B, EPS8L3, TSPAN17, SIM1, TPBGL, BEGAIN, OLFML2A, PKNOX2, RSPH1, HLA-DPA1, NR3C1

Column: 41467_2020_20765_MOESM6_ESM.xlsx-C_open_4hr_latent_no_marks-Ontology
Caption: species using comparisons of RELA ChIP-seq and ATAC-seq data from mouse and cow (Fig. **3**)  Supplementary Data 3
Genes (896): GNPDA1, ZEB1, CACNA1C, USP48, RIPK4, SERPINF2, TSPAN2, ATP11A, MICALL2, ENPP1, CLSTN1, SH3RF3, DPYD, MDH1, GP6, SLC30A1, BTG1, RTKN2, FZD5, SLC9A1, KDM5A, BRAF, MYLK, HYOU1, CASP10, INHBA, NAV2, TTC27, DNM3, ABCG1, CYP27A1, SYT2, CTSD, UPP2, SLC10A2, LDLRAD3, NPVF, MYO15A, CYP7A1, LRP1B, MRNIP, ZNF184, ACO2, PITPNA, TNFSF9, NPFFR2, ZBTB20, NALF1, FANCC, SUPT7L, CHD7, SPRED1, F7, PARD3B, SLC22A1, KIF18A, TOMM70, ITGB6, GFOD1, SAP25, CD200R1L, SLFN5, CAMK1D, GBE1, SUCLG1, CILP2, SPATA2, ITGB1, KLHL4, ACSBG2, FLOT2, NUDT16, ROBO1, DCP2, TTLL7, PRPSAP1, MAPK8IP1, PDE4B, CNTN1, RDH13, DCAKD, MORC3, TGFB2, LTBP1, HIC1, MRPL33, DNAH1, RALGAPA2, GTSF1, SPHK1, NEK11, CRB2, ATP1B1, FOXL1, RASD2, BDNF, NMBR, SPOPL, MPDZ, NUFIP1, SLC9B2, EGFLAM, EDN2, SRC, SGO1, TEF, SCN8A, BASP1, GPR88, POMC, BAZ2B, GRHPR, DAOA, LRRC8A, ABI3BP, ARNT2, ASB7, FAT4, RSPO3, NT5M, DOP1B, HECW2, FABP6, ZNF704, CHST11, CASD1, SLC19A1, AHR, KLRB1, LMAN1, TOMM20L, GPR176, C5orf15, S100G, SLC1A2, PC, PLCB4, BLTP3A, DGKH, EFCAB10, PCDH9, VASP, CD180, LRRN3, CYP1A2, ADGRA1, BATF, OPA3, BEND7, PBX4, PTPRU, DGKZ, TLE3, CHST7, DLK2, PROK1, ATRN, PCTP, GPR141, PREX2, COA3, TTLL4, TFCP2L1, HIVEP3, CCDC80, LY6H, GSKIP, KYNU, VSTM2L, OXNAD1, STXBP5, EID3, TNFRSF25, PFKFB3, R3HDM1, LMO2, GPIHBP1, HIVEP2, FBXO31, ZMYND11, TSC22D1, LMX1A, GJA4, PLEKHM3, MED9, SNX13, SLC4A11, CPXCR1, XRN2, TCL1A, FAM120B, LRIG3, PIK3CD, FASLG, UGT1A5, SUN1, IL31, LMO7, TNIP1, PRKAR1B, IRF8, PDGFA, CCBE1, WDSUB1, CCSER2, PTPDC1, SULF1, IGF1, TMEM45B, VWA2, NIT2, NSMCE2, SH3TC1, PSMB1, SCN5A, IMPG2, PPP2R3A, RIPK2, SEPHS1, CREB1, ZFAT, DTNBP1, SATB2, SCLY, VCAM1, UFM1, SLC22A2, ASB18, NR3C2, PHYHD1, CTAGE1, CHODL, TPM1, CCNP, PHF20L1, NAB1, MYL9, PPP3CB, TMEM38B, ISCU, E2F8, MLXIP, ALX4, COMMD2, FAM3B, RPL27A, GMDS, MRPS33, COP1, LGALS3, SPOUT1, PARG, COL18A1, TNFAIP3, CLVS1, ACTG1, LGALS9, PTN, HERC5, NOP2, SECISBP2, RBM17, NR6A1, FGFRL1, PSD2, SARDH, FGR, PPM1H, MUC8, EHD1, SEC22A, NR5A2, CAAP1, ERAL1, CKB, TP63, DMXL2, MOB4, SRR, ATG2A, TPD52, BPGM, PREP, SIRT1, IPO8, SPCS3, PKNOX1, CAND1, AEBP2, IGFBP3, FTCDNL1, GNA12, L3MBTL1, LYPLAL1, ARL14, NPSR1, DAPK1, TMEM101, ASCC3, SDK1, OGDHL, PNRC1, FMN1, SPINK14, CSTF2T, NPS, PARVA, GLRX5, DCAF5, TMEM184A, GRK3, EXOC3L2, SFN, PAG1, NRP2, PTPRC, CBFA2T3, TRAPPC11, COBL, SYT8, POP1, TMEM233, CBX7, HNF1A, SSBP3, SGIP1, SETD7, TBC1D22A, PRDM1, NFRKB, RRAS2, MAN1A1, KRT17, CYP1A1, ZBTB10, TEAD1, PCDH7, PTGR3, NPHP3, CTXN3, PLA2G2D, ITPR2, BEST1, CPEB2, UBE2O, TMBIM6, PCDH15, AKT1, IRF4, PDIA5, PIP5K1B, UTP6, UBE2H, RGS2, TRIM8, FAR2, COG6, DNAAF5, ERFE, RMDN2, PLEK, MYBPC1, BACE2, ALCAM, FOXC1, EVL, CYP4Z1, CD44, TOPAZ1, IL27RA, RORB, HNRNPH1, AMFR, MARK3, AKT1S1, MON2, PAX2, MDK, CITED2, RFK, CCN2, POU1F1, ZCCHC7, NOVA1, PABPN1L, OLFML2A, KCTD12, IGSF10, CYP26B1, PICALM, PDC, SLC22A24, COMMD3, FNDC1, ZNF621, EPC1, CTSO, H2BC13, F2RL3, RAPGEF4, IL15RA, PALM3, SYTL3, FKBP4, ABHD17C, NXPH2, TMEM182, PYDC2, KIF5B, RFTN1, ETF1, SNRPD3, CDH12, TAF11, NEUROD1, C1QL1, LIFR, RPL11, MSANTD4, KSR1, PHLDA1, FLT3LG, GRIP1, LRFN4, ARHGAP15, RAP1GAP, AFF1, NEK2, CARD11, USP13, ELOVL5, RFPL1, GMIP, TMEM108, DOCK1, ZFYVE28, GPX3, MXD4, COL16A1, GGT1, GBX2, IL17B, APOB, P3H2, REEP5, CACNG3, PIK3R4, UGP2, FZD8, DCN, PLOD2, PRX, ATP6AP2, AKR1C1, NOX3, FLVCR2, NWD1, ZNF787, CDH11, OR10D3, TRNP1, CAMSAP2, CSNK1D, GLDN, STAC3, CXXC5, KYAT1, ABHD5, HMGA2, IL6ST, TCF7L2, SMIM13, ESPN, THAP11, ENTPD8, EFEMP1, RBBP8, UBXN2B, VWA5A, MAP10, RFTN2, ATF7IP, SUZ12, NBPF8, ALKBH5, KHDC1, LRCH4, TNFSF18, TBC1D7, PLEKHA5, HMCN1, CLEC4F, COL9A1, TXLNB, CPAMD8, TP73, CD70, TNFRSF6B, CCN1, ZNHIT6, ICAM2, RNF14, ELMO1, CENPW, PDE4D, PPIAL4G, HERC6, RGS12, EED, TMCO5A, RNGTT, RPLP1, UNCX, USE1, ING2, NFE2L3, SMIM12, ACTR8, SDHB, NRF1, FOXO1, DSCAML1, CSNK1G2, CTNNBL1, UTRN, ZC2HC1A, ANLN, ZC3H7B, ADCYAP1, CA10, TNR, SEMA4D, STAP2, ZNF532, BROX, CDHR3, DCBLD2, HABP2, CRY2, LACTB, PIK3CG, RGS13, SLC43A2, KCNQ3, MAPK3, LRRC17, CCDC3, TRIB1, PEF1, CEP164, PPP1R12B, FZD7, HIPK4, JARID2, PSMD4, BARX1, TMPRSS2, RAC1, GUCY2F, ADIRF, SOCS4, GAPVD1, MCF2L, CTNNA3, VSIG1, COPS8, BTBD2, ATG10, SGK2, CCDC91, GPRC5B, DAGLB, STK17B, PDGFC, XRCC5, NEFH, ERAP1, DPH6, EXOC6B, CBLB, KCNQ5, IPO5, ZNF385D, GDF7, PLA2G4A, CREBBP, TLE5, ACTN1, ZSCAN10, SUFU, TNRC18, SNPH, GTF3C3, VPS8, NGF, MTFP1, PGLYRP3, NRG2, COL5A1, IGFBP5, IRF2, TBL1XR1, NUP35, PZP, ZNF438, RUFY1, TRIM44, RNF212, UTS2B, SOCS5, ADGRG6, HCCS, KHDRBS3, KCNJ12, ALDH8A1, ST3GAL1, SLC41A2, SEC11C, OR5P2, ERN1, EZR, TSNAXIP1, ATF5, SLC29A4, FSD1, BOD1L1, OSBPL11, ASPH, COL8A1, EFNB2, SLC16A3, MID1, ACKR3, IFFO1, RNF13, CA8, NAMPT, AOPEP, SSPN, ARHGEF17, ELFN1, VEGFC, MAP3K1, ELOA, HTR1F, XPO1, UMODL1, GNAO1, NLRP5, MAP3K20, ALDH1A3, FREM2, PDZRN4, IMMP2L, PRRC1, GPR25, RHOU, TRPM6, USP54, CEP97, PKP4, SGK1, DIP2C, HTRA3, RELT, SLC10A6, RPL24, CYTH2, SMIM1, SNX7, NR4A2, VAMP3, FSTL4, DENND1A, NR2F6, ATP2B4, PRKACG, IRS4, ADCY9, STT3B, EIF1, CAMTA1, HACE1, ARID1B, PSMD10, SDHAF2, ULK4, SYCP2L, ELOVL2, TMEM38A, NAT10, DNAJC1, SEC14L5, ZNF219, ARL2BP, DOK7, CCNJL, COL6A6, ATP13A1, FAM185A, OLIG3, NTPCR, PLXNA1, DNAAF11, GC, TGIF2, ZNF710, FAM161A, EPHB3, KLF7, SIM1, SLIT2, EPM2A, BCOR, ZNF687, RBBP6, HTT, SLC22A8, DGKI, ACO1, GAP43, PCSK5, ZNF407, PRG4, FIGLA, CSNK1A1, LY75-CD302, ITPRID2, MB, PON3, BDKRB1, OPCML, SLC6A13, TMEM253, LPIN1, PIGC, SPPL3, TG, PKD1L1, ARID4A, NPRL2, DEGS2, ADAM2, CAPRIN1, NTM, PITRM1, SQSTM1, PLCB1, ABCC10, NIPAL2, IL7, FTH1, VWA8, AOAH, GRAP, ARHGEF40, RNF157, ETV1, CTSL, HUS1B, FAM3D, ZBTB42, TMEFF2, PLA2G5, GCM1, QTMAN, PTGS2, SFR1, ADCYAP1R1, SPATA32, TLE2, NRSN1, ETS1, RHOBTB2, PEBP4, IL2RA, ITGA5, TRIB2, HACD2, NSMF, PGLYRP4, ATP23, TMEM119, IDO1, ZBTB7C, SERTAD2, CASP8, NFIB, RPS23, FOXF1, SPINK5, RIN3, KCNA10, MCFD2, MSL2, ANKRD33, DNMT3A, DPY19L1, PEX5L, APOBEC3H, THBS1, GRIA4, TANC1, PON2, PIK3R1, CLASP1, NRXN3, WDR81, BTG3, R3HDM2, OSBPL10, MLLT1, DENND2B, LGMN, MAPKAP1, RXRA, SGCE, APLF, ATP2B1, POLR3H, PRKG1, AKR1E2, EGR1, PPM1L, STAR, DPT, PMCH, GSTO1, LRPAP1, VPS13B, BDH2, CDC42EP3, ENPP6, DISP1, VAV2, SEMA5A, BAP1, CIITA, GLUD1, UBXN4, PADI2, ARID5B, EXT2, ARGLU1, NKX6-2, SUMO1, ERAP2, ARHGAP10, CTNNB1, RNF114, EXOG, HIF1AN, SLFN11, SAXO4, PRKCH, AKT2, AFAP1L2, BCDIN3D, ASH2L, CD302, NAGPA, IGFBP2, SEC14L3, SLC5A10, KNOP1, LAX1, SLC9A7, GRPR, SLC44A5, TYRP1, COL19A1, RAP2A, RBMS1, KLF6, GLS, NOG, FAR1, PBX1, HIF1A, GRB10, TMTC1, AADACL2, GREM1, KRR1, CHCHD6, SOD2, CYP4A22, LHX8, SOCS1, MGST2, SLC37A4, CTRB2, CTIF, NEUROD6, AFTPH, CHPT1
